Gene lists read by software from the paper's tables and supplementary files (Rummagene). Names were converted to human gene symbols, whatever the organism studied; row order is not kept.

Genes (741): EVX2 SP3 NR2C1 SPZ1 IRX1 JUN AHR VAX1 TCF23 FOXB2 NFYC PBX2 ZNF410 FOXM1 OLIG3 ZNF683 ESRRG SIM2 UNCX TCF3 SOX8 ARID3C TFAP2D TET1 ATF6 NFATC1 PAX8 ZBTB7B GLIS1 ESR2 ZNF143 HOXC11 TBX4 HIC2 ZNF524 MTF1 BATF MYBL2 MZF1 SIX6 SCRT2 BARHL2 KLF6 DMRT3 CEBPD LHX1 BARHL1 TCF7 MGA POU3F4 MEIS1 MYOD1 FEZF1 GATA3 DUXA ZIC3 DBP MECP2 LHX9 HIVEP1 POU5F1B DRGX ZBTB7A IRF5 GSC HAND1 ALX4 SREBF2 BARX2 DUX4 NR4A2 STAT5B HIF1A HOXB5 GSX1 TFCP2 SOX1 FOXQ1 HOXB4 LHX4 PRRX2 ZNF263 CREM HLF DLX4 ONECUT3 POU6F2 TLX2 ZIC5 TCF4 NR6A1 TOPORS FOXL1 RUNX1 TBX20 MYBL1 SOX12 FOSL2 WT1 RAX HOMEZ INSM1 RXRA MAFF RELA MEOX2 GSC2 NOTO TFEC KLF4 ARID2 TBXT ETV1 HMX3 EMX1 RFX5 CDX4 PPARA FOXP2 HOXC5 MAFB NKX2-2 SNAI1 LBX2 LHX5 BATF3 RFX6 ZNF281 TBX10 SIX1 CENPB NFIX RFX8 KLF14 EGR3 LHX8 NR2E3 NEUROD1 ESX1 FOS ELF1 FOXK1 LMX1A TFDP3 GATA5 MIXL1 ZSCAN4 BHLHA15 DMRT2 TFDP1 FOXC1 POU5F1 FEZF2 HOXD1 BPTF SCRT1 RFX3 MAFA E2F3 NKX1-1 RARG PRDM16 FOXA2 ZKSCAN1 PTF1A LHX2 PAX4 OTP ETV6 FOXE3 FIGLA NKX1-2 SIX3 YY2 NEUROG3 RFX1 IRF9 PPARD BCL11A HBP1 ZNF76 NFAT5 MAFK REST ERG POU3F2 POU2F1 FOXP4 MSX2 NFIB LEF1 TLX3 CTCFL GATA2 FOXC2 ZBED1 NRL RELB FOXF1 GFI1B POU2F2 TCF15 ZKSCAN4 FOXH1 AR RARB KLF13 HOXD13 TCFL5 VENTX ONECUT2 PAX9 FOXS1 TP73 HOXA13 DMRTA2 OVOL1 NFYA OLIG2 ZEB1 OSR1 SOX14 THRA MAZ HIVEP2 PAX5 CDX1 KLF16 HMG20B SNAI2 E2F2 PITX2 IRX2 MEOX1 FOXB1 IRF7 GLI3 BMAL2 GCM1 NFIC HES4 ELK1 SOX5 KLF1 NR4A3 PKNOX1 RORC NR1I3 HES7 TFE3 RFX7 ISX ZFX GCM2 HOXB6 ZBTB4 FOSL1 ARNT2 VAX2 FOSB FOXI2 MXI1 ZNF784 CUX1 ZBTB6 TBX5 SOX10 SIM1 EOMES USF1 MEIS3 SOX15 NPAS2 PLAG1 PURA PBX3 THAP1 SMAD1 ELF4 EBF1 HOXB13 TBX21 GMEB2 JUND HOXD10 GABPA ZFY ZNF354C MECOM NR1I2 PDX1 FOXO3 IRX5 ELK4 YBX1 PITX1 PHOX2A SP4 ZNF691 SHOX2 SRY FLI1 CPEB1 ZNF75A HMGA2 STAT3 HOXB7 STAT5A ETS1 HIC1 AIRE ARID5A HINFP CEBPA ALX3 ISL1 GLIS3 CDC5L SOX30 FOXP3 IRF4 FERD3L TEF VSX1 ETV3 REL POU6F1 SIX2 DNMT1 LHX3 PRDM4 ATF3 NFIA SP5 HOXA11 ZIC1 KLF8 OSR2 ATF5 TCF7L1 HAND2 CEBPB PGR TLX1 SOX7 HOXA1 TEAD1 CEBPG DLX3 HES2 ATF2 DBX2 SMAD3 ZHX1 LHX6 NKX2-3 ZNF713 HOXB8 SP7 ZBTB47 FOXA1 RREB1 GLI2 HSF1 ATF4 ZNF32 FOXP1 NKX2-8 HOXA6 NEUROG2 HOXB2 MYC IRF8 OTX1 TBX1 FOXJ3 ZNF35 POU2F3 MYCN EVX1 UBP1 IRX4 RORA POU4F1 RBPJ MESP1 RUNX3 TBP HMX2 IRF6 POU1F1 MYB HMX1 HNF4A HES5 HOXD8 ATF1 NKX2-1 GBX2 TGIF1 FOXF2 EGR2 ZFHX2 NFE2L2 PRDM1 NANOG EPAS1 NR4A1 TBR1 ELF2 SPIC FOXK2 VDR PAX6 LCOR MEF2D NKX3-1 SOX3 FEV BBX ZNF148 SP6 E2F1 SNAI3 CREB1 NHLH2 MLXIPL ARNT HSFY1 ZNF75D ESRRB DLX6 SOX9 ZNF232 PROX1 BCL6 ONECUT1 ESRRA MYOG ZSCAN16 RXRB NR2C2 KLF15 PROP1 DLX2 CUX2 NR5A2 ZFHX3 TWIST1 STAT2 MAFG IRX3 GLI1 ESR1 GLIS2 ZNF740 E2F5 MBD2 NPAS4 ZNF333 NFATC4 HEYL HMGA1 TGIF2 SMAD4 KLF12 BHLHE41 ZBTB33 ETV2 NR0B1 IRF2 STAT1 ATOH8 HOXC12 E2F6 HOXC6 FOXD2 CEBPZ NR3C1 EN1 HNF1A FOXA3 NHLH1 ZIC2 ATOH7 ETV5 ZNF350 SIX4 TP63 CREB3L4 HLX MAX ETV4 DMBX1 ZNF282 BORCS8-MEF2B IKZF4 EN2 HSF4 TBX15 TCF7L2 NKX2-4 MSX1 KLF7 SP8 TBX3 NKX6-3 RAX2 RHOXF1 TEAD4 PAX3 EMX2 SIX5 FOXD1 GATA6 IRF1 BHLHE22 RUNX2 NOBOX HEY1 TBX19 TFAP2E ZBTB42 HOXC9 FOXJ2 NKX2-5 HDX ZNF274 NFKB2 TFAP2C MITF ARID5B POU3F1 NFKB1 SOX13 PKNOX2 MEIS2 LMX1B HSFY2 CXXC1 IRX6 NKX6-1 FOXE1 NAIF1 SOX2 JUNB TFEB DMRT1 BMAL1 SOX4 GBX1 TBX2 ELK3 OTX2 ZBTB49 HOXD11 PAX7 VSX2 TGIF2LY NPAS3 EGR1 ISL2 BARX1 NR2F2 NR1H2 HESX1 IKZF1 ASCL2 CREB3L2 HOXA7 PPARG CDX2 ATF7 MYF6 SP9 ZNF219 BHLHE23 CLOCK BCL6B TP53 USF2 POU4F3 MAF CREB3 PITX3 HOXD9 HOXB3 NFYB HOXB9 NR1H3 E2F8 SOX18 HOXB1 CIC HOXA5 HOXA2 ZKSCAN3 ZNF384 ZIC4 SHOX TFAP4 ZNF652 CRX NR3C2 PATZ1 KLF9 ARID3B NEUROD2 HOXA9 PBX1 MEF2A SP2 MESP2 NRF1 POU3F3 GRHL1 HEY2 TFDP2 STAT6 ZBTB7C SPI1 HOXA3 ERF STAT4 NEUROG1 DDIT3 FOXD3 HOXC10 TBPL2 NR1D1 ZNF423 NKX2-6 NR5A1 FOXO1 NPAS1 PHOX2B BACH2 CREB3L3 NFATC3 NR2E1 TGIF2LX SP1 MYPOP NFE2L1 FOXO6 MEF2C TFAP2A NKX3-2 RFX4 CREB3L1 ZBTB1 RARA AHRR DLX1 YY1 RFX2 ARID3A KLF5 ZBTB3 ZBTB12 ALX1 HNF4G PRRX1 IRF3 ZNF589 ETS2 EGR4 EHF SRF NR1H4 HOXD4 POU4F2 FOXO4 ARX MNX1 BACH1 TEAD3 TAL1 FOXG1 HNF1B KLF3 HOXD12 SPDEF THRB MLXIP ATF6B DPRX JDP2 GFI1 OLIG1 NR2F6 E4F1 E2F7 HES1 ELF3 SOX17 TERF2 GATA1 ELF5 SREBF1 MSC MLX DLX5 SOX11 ZNF202 HOXC13 LIN54 PAX2 E2F4 GATA4 TCF21 NR2F1 PLAGL1 NFE2 NFATC2 MNT TFAP2B GMEB1 SOX21 ZSCAN10 SPIB PAX1 LBX1 TCF12 MEF2B NFIL3 BSX BHLHE40 HOXD3 HMBOX1 TWIST2 RXRG HSF2 XBP1 CEBPE HOXC8 CTCF FOXI1 CREB5 GSX2 ETV7
Column: 41598_2020_74793_MOESM7_ESM.xlsx-cancer_samples-TF_Name; 41598_2020_74793_MOESM6_ESM.xlsx-cancer_tf-Tf_name; 41598_2020_74793_MOESM5_ESM.xlsx-1000Genomes_pwm-TF_name; 41598_2020_74793_MOESM5_ESM.xlsx-1000Genomes_tf-TF_name; 41598_2020_74793_MOESM5_ESM.xlsx-cis-eQTL_pwm-TF_name; and 7 more
Caption: disruptability, hitability, and robustness scores were calculated for each TF (Supplementary Tables S3 and **S4**)  Supplementary Table S4

Genes (740): GATA5 CRX RARG LHX4 HMX2 HOXC8 ELK4 NHLH2 GSX2 NFYA POU3F1 DPRX IRX2 GFI1 PBX1 GBX1 HES5 TFDP2 AHR HEY2 FOXC1 ZNF32 MYCN REL PPARG FOXE1 HOXA5 IRF1 TBX19 PAX8 ZNF384 BHLHE23 EVX1 TFAP2D HOXC9 NR1I2 PTF1A TFAP2E RHOXF1 ZFHX2 MYBL2 ESR2 BATF NR1I3 LHX6 TFDP1 MLX XBP1 TCF23 OTX1 DLX2 PAX2 SPIB NFATC4 DLX5 NEUROG1 HOXB1 IRX1 FOXM1 NFYB ZIC1 RARB NR1H4 LHX3 FOXK2 MEOX1 ETV4 FOXE3 FOXD2 NFKB2 ATF6B HOXD1 TLX3 ARID3A NR2C1 KLF15 DLX3 HOXC11 PROX1 SIM2 DNMT1 ZNF202 E2F6 RUNX2 LHX9 KLF9 STAT4 LHX5 POU6F2 SP2 POU1F1 FOXG1 HMX1 ELF2 MECOM NFIC NKX3-1 HOXD9 NEUROG2 CREB3L4 HOXC10 ISL1 RFX8 BMAL2 ZNF75A RFX2 HINFP GCM2 GMEB1 FOXF2 TBX21 ZIC4 HESX1 NR1D1 BACH2 TFEC MYPOP DBX2 NFATC1 MAFG RAX CENPB ZHX1 MESP2 MEIS2 EN2 LIN54 FOXO4 ZKSCAN4 POU4F3 POU3F3 MEIS1 TBX10 NR6A1 NR2F2 FOXA2 ELK3 PRDM1 HLF LBX2 HAND1 CREM TLX1 HOXD4 POU6F1 HIC1 HOXC13 NFIX ATF7 RXRG CDX4 ETV2 ETS2 NR2F6 NKX6-3 FOXB1 ARNT2 HMBOX1 DRGX ARID2 KLF5 DUXA REST HOXD11 MBD2 ZBTB6 NR4A1 ZBTB47 NFATC3 IRF4 STAT1 SCRT1 ALX1 HOXA11 ZFY CREB3 ZNF350 SOX15 E2F4 SP7 HOXA1 FOXJ3 PAX3 EHF FOSL1 ESR1 MAX FOXC2 TBX3 PURA YY2 GLIS1 THAP1 CREB5 SOX11 MEIS3 MESP1 HMG20B FOXI2 EVX2 NR0B1 ERF KLF13 NHLH1 BCL6 ZBTB49 OLIG2 IRF7 NKX1-2 FIGLA ZKSCAN1 NRF1 ARX ETV5 BATF3 ISX MIXL1 TP53 SOX18 SIX4 POU3F2 NFIL3 NR3C1 SIX2 GATA6 BCL11A MYC OSR2 ZFHX3 NKX2-1 HOXA2 FOS TCF7L1 SRY KLF14 E2F7 HAND2 ETV3 PLAG1 FOXD3 ATF4 KLF8 TFDP3 THRA E2F5 HES4 CLOCK CTCFL ZBTB7A ARID5B DMRT2 FOXO3 ZNF75D SIX6 FOXP4 E4F1 SNAI2 JUNB CDC5L RFX5 MAFK FEZF2 RXRA GLIS2 SP1 POU3F4 NR5A2 GLI3 CREB3L1 PPARD IRF2 BSX SP5 PKNOX2 NR2F1 HOXD12 ZIC2 FOXH1 LEF1 OLIG1 MYOG DMRT3 POU4F2 JUN ATF6 HOXB8 CIC SP9 SP8 LHX1 PITX3 TBX20 RFX1 RFX4 AHRR ZNF282 TGIF2LY MNX1 SP3 MEF2D PKNOX1 POU4F1 GLI1 TP63 ZSCAN4 IKZF4 HOXB2 MAFF TEAD1 SRF IRF3 SPZ1 UNCX VAX1 KLF12 SHOX ESRRB HES1 SHOX2 FOXI1 NR2E1 SREBF1 HSFY2 YBX1 GSC2 ZNF524 MYF6 ATF5 HEYL SIM1 ONECUT2 OLIG3 TFAP4 HOXA3 TCF7 FOXA1 TBX1 GATA3 YY1 MSX1 BARHL1 ZNF410 MAF MYBL1 ETV7 MLXIPL DBP NKX1-1 SOX8 ZNF423 WT1 TCF3 NFE2L1 PBX3 ZBTB7B SP6 FOXP3 NKX6-1 TBXT KLF7 NPAS4 TBPL2 STAT3 BARX2 ESRRG KLF3 ELF4 HIVEP2 FOXK1 SMAD3 SIX1 NPAS1 RUNX3 ZBTB12 FOXD1 POU5F1 CTCF DLX6 FOXS1 PAX6 TFE3 NFYC BMAL1 NPAS2 GBX2 CEBPD HOXB4 NR5A1 LCOR ZBTB1 GATA4 RXRB ZBTB7C GMEB2 ALX3 NR1H3 HOXD8 RUNX1 MECP2 MITF MGA ELF3 ESRRA HMX3 CEBPA HOXA7 MNT PLAGL1 SPIC ETV6 HOXA9 VSX2 ONECUT1 E2F2 POU5F1B RBPJ NKX2-5 NEUROG3 NEUROD1 IRX3 RFX6 HOXB6 TEAD3 DLX1 ZNF148 MXI1 HES2 BCL6B ATF1 CPEB1 IRF8 MAZ MEF2B EGR1 CXXC1 HNF1B TCF15 NKX3-2 USF2 DMRT1 OVOL1 STAT5B GSC ARID3B ASCL2 IRF9 KLF16 HOXB9 HOXD10 TBP ISL2 ZNF219 NFIA HIF1A ATF2 EPAS1 NKX2-6 POU2F2 TOPORS HNF4G TBX5 TCF12 PAX4 INSM1 THRB SOX9 PDX1 AR PROP1 USF1 NRL ZBTB4 ZBTB33 SOX5 BARHL2 FERD3L ZNF683 CEBPZ NKX2-4 DDIT3 HLX CUX1 NFATC2 MSX2 PRRX2 GRHL1 MEF2C ALX4 ZNF652 RAX2 HOXC6 HES7 CDX2 NR3C2 SNAI3 ZIC3 POU2F1 MEOX2 NR2E3 ZKSCAN3 FOXJ2 TFAP2C FOXP1 EMX2 HOXA13 CDX1 PRDM4 EN1 SIX3 KLF1 HEY1 HNF4A DMRTA2 HOXA6 MZF1 NFAT5 RREB1 PRDM16 TET1 SIX5 ATF3 PHOX2A TCF7L2 VSX1 IRX6 KLF4 FOXP2 PHOX2B TWIST1 TGIF2LX RFX3 HIC2 ZNF333 PAX5 GABPA FOXO1 PBX2 FLI1 ZEB1 RELB ONECUT3 TAL1 ERG TEAD4 CEBPE RELA TCF4 ARID3C BHLHE41 DLX4 FOSB IRF5 FEZF1 SOX7 GFI1B NR1H2 ZNF589 ZNF740 FOXA3 IKZF1 ZBTB42 FOXQ1 GCM1 TBX4 FOXO6 HOXB7 IRF6 LMX1A ATOH8 NR4A2 ELF1 TWIST2 SOX13 ZIC5 BBX ZFX NOBOX PPARA ARID5A LBX1 PITX1 HSFY1 AIRE SOX14 CEBPB NR4A3 E2F3 RARA HOMEZ ETS1 DUX4 ZNF263 NKX2-8 ZNF354C STAT5A SP4 EGR3 BHLHE40 GATA1 LHX8 BPTF NR2C2 HMGA1 SNAI1 HSF1 HOXB5 MAFA NKX2-3 UBP1 HMGA2 STAT6 SOX30 GLIS3 SOX21 EMX1 E2F1 CREB3L3 IRX5 NEUROD2 GLI2 EBF1 OTX2 CEBPG PAX1 LMX1B NKX2-2 HDX VENTX ETV1 E2F8 TBX15 HIVEP1 ZNF281 ARNT RORA IRX4 VAX2 TBX2 MYOD1 SOX17 PGR HNF1A GATA2 TBR1 SPDEF FOXF1 HOXD3 ZNF232 ZBED1 SMAD1 MLXIP TFEB HOXC12 HOXD13 HOXC5 ZNF143 ZSCAN10 NFIB ESX1 KLF6 ELK1 TGIF2 VDR ZNF35 POU2F3 MEF2A SOX4 HOXB3 MSC SOX3 MYB ZNF713 ZSCAN16 DMBX1 TGIF1 SOX12 EGR2 ZNF274 TCF21 CREB3L2 SCRT2 FOSL2 HBP1 JUND BHLHA15 SREBF2 MAFB HOXB13 GSX1 TLX2 MTF1 PATZ1 SPI1 SOX10 ZBTB3 PRRX1 ATOH7 TP73 PAX9 JDP2 EGR4 BHLHE22 PITX2 TFAP2A PAX7 TFAP2B HSF2 FOXB2 TEF RORC BACH1 CUX2 OSR1 TERF2 CREB1 LHX2 SOX1 ZNF691 NAIF1 ELF5 NANOG HSF4 NOTO NFE2L2 EOMES FEV SMAD4 NPAS3 BARX1 ZNF76 NFE2 OTP TCFL5 STAT2 TFCP2 NFKB1 RFX7 ZNF784 SOX2 FOXL1
Column: 41598_2020_74793_MOESM6_ESM.xlsx-cancer_pwm-Tf_name
Caption: observed gainability, disruptability, hitability, and robustness scores were calculated for each TF (Supplementary Tables **S3**)  Supplementary Table S3

Paper: PMC7572467
